Paper: PMC3960617
Gene lists read by software from the paper's tables and supplementary files (Rummagene). Names were converted to human gene symbols, whatever the organism studied; row order is not kept.

Column: bjc201445a.nxml--Gene_symbol
Caption: this particular pathway include leptin that was increased in nonresponding tumours (Figure 1 and **Table 4**)  Details of genes from the adipocytokine signalling pathway identified in pathway analysisLEPPRKAG3ACACBPOMCPRKCQ
Genes (5): ACACB, LEP, POMC, PRKAG3, PRKCQ
